Paper: PMC7763329
Gene lists read by software from the paper's tables and supplementary files (Rummagene). Names were converted to human gene symbols, whatever the organism studied; row order is not kept.

Column: ijms-21-09382.nxml--Myokine
Caption: performed a preliminary search using the PubMed database, and the results are presented in **Table 1**  Demonstration of the potential correlation between myokines and reactive oxygen species (ROS) after a Pubmed searchBDNFCTSBdecorinFGF2FGF21follistatinFSTL-1IGF-1IL-6IL-7IL-15irisinLIFMETRNLmyonectinmusclinmyostatinosteoglycin
Genes (12): CTSB, IL6, IL7, IL15, LIF, BDNF, FST, FNDC5, DCN, FGF2, FGF21, METRNL
